Paper: PMC10361959 (part 2 of 3)
Gene lists read by software from the paper's tables and supplementary files (Rummagene). Names were converted to human gene symbols, whatever the organism studied; row order is not kept.

Column: 41419_2023_5985_MOESM1_ESM.pdf-748-ZNF85
Caption: SEs in S18 cells and 819 distal active SEs in S26 cells (Supplementary Fig. **S1A**)  Supplementary Materials
Genes (14): ZNF175, CCDC159, FZR1, CEACAM20, DMKN, NFIX, COLGALT1, CACNA1A, PIN1, ATP4A, FKBP8, ZNF763, RAVER1, ZNF547

Column: 41419_2023_5985_MOESM1_ESM.pdf-749-ZNF43
Caption: SEs in S18 cells and 819 distal active SEs in S26 cells (Supplementary Fig. **S1A**)  Supplementary Materials
Genes (5): EEF2, ZNF700, DAND5, CNFN, GIPC3

Column: 41419_2023_5985_MOESM1_ESM.pdf-751-CTD-3187F8_14
Caption: SEs in S18 cells and 819 distal active SEs in S26 cells (Supplementary Fig. **S1A**)  Supplementary Materials
Genes (12): PSG9, AXL, TMEM147, RABAC1, GTPBP3, PPP1R15A, OPA3, TNPO2, EPOR, CIB3, ZNF223, FSD1

Column: 41419_2023_5985_MOESM1_ESM.pdf-752-SWSAP1
Caption: SEs in S18 cells and 819 distal active SEs in S26 cells (Supplementary Fig. **S1A**)  Supplementary Materials
Genes (11): ZNF844, ZNF606, LSM4, PLIN5, BCAT2, SAFB2, APOC4, MZF1, CATSPERG, CEACAM21, B3GNT3

Column: 41419_2023_5985_MOESM1_ESM.pdf-753-TPM3P9
Caption: SEs in S18 cells and 819 distal active SEs in S26 cells (Supplementary Fig. **S1A**)  Supplementary Materials
Genes (13): LENG1, TTC9B, ZNF180, NLRP13, OPA3, LYL1, CCDC159, DPP9, COLGALT1, C19orf84, ZNF234, ZNF440, HOOK2

Column: 41419_2023_5985_MOESM1_ESM.pdf-754-LPPR2
Caption: SEs in S18 cells and 819 distal active SEs in S26 cells (Supplementary Fig. **S1A**)  Supplementary Materials
Genes (12): B3GNT3, FARSA, PLA2G4C, DPP9, IGLON5, KDELR1, DEDD2, ODAD1, ZNF225, ERCC2, RPL36, ZNRF4

Column: 41419_2023_5985_MOESM1_ESM.pdf-755-AC020922_1
Caption: SEs in S18 cells and 819 distal active SEs in S26 cells (Supplementary Fig. **S1A**)  Supplementary Materials
Genes (13): C19orf84, B3GNT8, NOSIP, ZNRF4, LSM4, ZNF14, AXL, MRI1, LENG1, ZNF284, LYL1, ZSWIM4, ZNF547

Column: 41419_2023_5985_MOESM1_ESM.pdf-757-AC024592_12
Caption: SEs in S18 cells and 819 distal active SEs in S26 cells (Supplementary Fig. **S1A**)  Supplementary Materials
Genes (13): PPP1R15A, ATP4A, MRI1, USHBP1, LILRB4, ZNF709, RASAL3, HOOK2, GRIK5, DAND5, SLC25A23, PRKCSH, FBXO46

Column: 41419_2023_5985_MOESM1_ESM.pdf-758-ACSBG2
Caption: SEs in S18 cells and 819 distal active SEs in S26 cells (Supplementary Fig. **S1A**)  Supplementary Materials
Genes (11): KHSRP, AXL, GTF2F1, CIB3, B3GNT3, USE1, ACER1, SLC25A23, LYL1, ACSBG2, SLC25A41

Column: 41419_2023_5985_MOESM1_ESM.pdf-764-ILF3-AS1
Caption: SEs in S18 cells and 819 distal active SEs in S26 cells (Supplementary Fig. **S1A**)  Supplementary Materials
Genes (15): PAK4, DACT3, ALDH16A1, SCAF1, TTC9B, SLC27A5, CCDC97, PODNL1, ZNF440, ZNF626, VSIG10L, IQCN, ZNF563, C19orf47, TNPO2

Column: 41419_2023_5985_MOESM1_ESM.pdf-765-MYBPC2
Caption: SEs in S18 cells and 819 distal active SEs in S26 cells (Supplementary Fig. **S1A**)  Supplementary Materials
Genes (15): ZNF225, SWSAP1, IGLON5, FKBP8, USE1, ACP7, ZNF83, ZNF547, SDHAF1, CEACAM19, ZNF221, ZSWIM4, SUGP2, TBCB, LENG1

Column: 41419_2023_5985_MOESM1_ESM.pdf-768-MAST1
Caption: SEs in S18 cells and 819 distal active SEs in S26 cells (Supplementary Fig. **S1A**)  Supplementary Materials
Genes (11): C19orf33, SUGP2, EGLN2, ACP7, SLC25A42, FARSA, LENG1, MAST1, DAND5, NFIX, DEDD2

Column: 41419_2023_5985_MOESM1_ESM.pdf-769-LYL1
Caption: SEs in S18 cells and 819 distal active SEs in S26 cells (Supplementary Fig. **S1A**)  Supplementary Materials
Genes (10): LYL1, CNFN, URI1, LENG9, ACP7, SIGLEC7, A1BG, CACNA1A, SULT2B1, PSMD8

Column: 41419_2023_5985_MOESM1_ESM.pdf-770-CTB-186G2_4
Caption: SEs in S18 cells and 819 distal active SEs in S26 cells (Supplementary Fig. **S1A**)  Supplementary Materials
Genes (12): CEACAM19, DEDD2, ZNF223, PSMD8, ZNF547, ZNF626, MRI1, ZNF234, ZSWIM4, SYCN, PODNL1, XRCC1

Column: 41419_2023_5985_MOESM1_ESM.pdf-772-OR10H5
Caption: SEs in S18 cells and 819 distal active SEs in S26 cells (Supplementary Fig. **S1A**)  Supplementary Materials
Genes (13): ZNF547, SMIM17, SYCN, EPHX3, DPRX, GRAMD1A, RASAL3, VN1R4, CATSPERG, CCDC97, CEACAM6, USE1, ACP7

Column: 41419_2023_5985_MOESM1_ESM.pdf-773-ZNF85
Caption: SEs in S18 cells and 819 distal active SEs in S26 cells (Supplementary Fig. **S1A**)  Supplementary Materials
Genes (11): SYCN, ODAD1, ARHGAP33, PAK4, ZNF225, C19orf33, SULT2B1, ACP7, CEACAM21, FAM32A, EPHX3

Column: 41419_2023_5985_MOESM1_ESM.pdf-780-CTD-2538G9_5
Caption: SEs in S18 cells and 819 distal active SEs in S26 cells (Supplementary Fig. **S1A**)  Supplementary Materials
Genes (18): TBCB, SLC27A5, OPA3, ZNF85, TSEN34, USHBP1, CEACAM19, EGLN2, LILRA1, LGALS14, SYCN, TTC9B, ATP4A, PRR19, FFAR2, B3GNT8, RELB, SDHAF1

Column: 41419_2023_5985_MOESM1_ESM.pdf-782-USE1
Caption: SEs in S18 cells and 819 distal active SEs in S26 cells (Supplementary Fig. **S1A**)  Supplementary Materials
Genes (8): USE1, SLC8A2, USHBP1, CCDC97, COLGALT1, ERCC2, PLA2G4C, GTPBP3

Column: 41419_2023_5985_MOESM1_ESM.pdf-783-CTD-2620I22_1
Caption: SEs in S18 cells and 819 distal active SEs in S26 cells (Supplementary Fig. **S1A**)  Supplementary Materials
Genes (14): ACP7, C19orf47, AXL, XRCC1, ZNF428, ZNF221, POP4, ZNF284, SHISA7, EGLN2, RABAC1, SIGLEC7, LGALS14, SDHAF1

Column: 41419_2023_5985_MOESM1_ESM.pdf-784-CTD-3149D2_4
Caption: SEs in S18 cells and 819 distal active SEs in S26 cells (Supplementary Fig. **S1A**)  Supplementary Materials
Genes (13): PSMD8, ZNF428, ZNF225, LSM4, RASIP1, B3GNT3, CATSPERG, GARIN5B, ZNF577, AP2S1, CEACAM21, ZNF223, CCDC97

Column: 41419_2023_5985_MOESM1_ESM.pdf-785-MIR518B
Caption: SEs in S18 cells and 819 distal active SEs in S26 cells (Supplementary Fig. **S1A**)  Supplementary Materials
Genes (10): ATP4A, CCDC97, CEACAM8, COX7A1, PSMD8, IQCN, LSM4, CNFN, B3GNT8, ZNF428

Column: 41419_2023_5985_MOESM1_ESM.pdf-786-CADM4
Caption: SEs in S18 cells and 819 distal active SEs in S26 cells (Supplementary Fig. **S1A**)  Supplementary Materials
Genes (14): RELB, URI1, PLA2G4C, C19orf33, CEACAM6, SULT2B1, RABAC1, FBXO46, UQCRFS1, PRR19, ZNF234, ACP7, SCAF1, ERCC2

Column: 41419_2023_5985_MOESM1_ESM.pdf-789-AC002985_3
Caption: SEs in S18 cells and 819 distal active SEs in S26 cells (Supplementary Fig. **S1A**)  Supplementary Materials
Genes (5): NR2C2AP, SUGP2, PRODH2, PSENEN, SLC25A42

Column: 41419_2023_5985_MOESM1_ESM.pdf-796-DMKN
Caption: SEs in S18 cells and 819 distal active SEs in S26 cells (Supplementary Fig. **S1A**)  Supplementary Materials
Genes (9): ZNF284, TMEM147, LIG1, CEACAM20, PLAUR, ATP4A, U2AF2, ZBTB32, AP2S1

Column: 41419_2023_5985_MOESM1_ESM.pdf-797-AC002398_11
Caption: SEs in S18 cells and 819 distal active SEs in S26 cells (Supplementary Fig. **S1A**)  Supplementary Materials
Genes (5): LRFN3, CLIP3, SDHAF1, PRODH2, ARHGAP33

Column: 41419_2023_5985_MOESM1_ESM.pdf-798-CLIP3
Caption: SEs in S18 cells and 819 distal active SEs in S26 cells (Supplementary Fig. **S1A**)  Supplementary Materials
Genes (9): ZNF606, ZNF585A, TBCB, FPR2, ZNF146, DACT3, CLIP3, COX7A1, WDR62

Column: 41419_2023_5985_MOESM1_ESM.pdf-799-MIR520F
Caption: SEs in S18 cells and 819 distal active SEs in S26 cells (Supplementary Fig. **S1A**)  Supplementary Materials
Genes (12): ISOC2, C19orf84, ZNF446, TSEN34, ZNF582, ZNF83, U2AF2, ZNF606, LENG9, KCNN4, NAT14, ZSCAN1

Column: 41419_2023_5985_MOESM1_ESM.pdf-801-TPM3P9
Caption: SEs in S18 cells and 819 distal active SEs in S26 cells (Supplementary Fig. **S1A**)  Supplementary Materials
Genes (11): C19orf33, ISOC2, CACNG8, LILRB2, CATSPERG, PSG9, SCAF1, ZNF446, ZNF547, LILRA5, PSMD8

Column: 41419_2023_5985_MOESM1_ESM.pdf-802-AC005789_9
Caption: SEs in S18 cells and 819 distal active SEs in S26 cells (Supplementary Fig. **S1A**)  Supplementary Materials
Genes (10): AP2S1, LIG1, SIGLEC7, ZNF175, LGALS7, C5AR2, VSIG10L, CCDC97, U2AF2, LGALS4

Column: 41419_2023_5985_MOESM1_ESM.pdf-804-ISOC2
Caption: SEs in S18 cells and 819 distal active SEs in S26 cells (Supplementary Fig. **S1A**)  Supplementary Materials
Genes (10): ZNF446, NLRP13, ZNF83, CCDC97, ZNF547, RABAC1, SIGLEC11, CACNG8, TTC9B, VSIG10L

Column: 41419_2023_5985_MOESM1_ESM.pdf-806-CCDC97
Caption: SEs in S18 cells and 819 distal active SEs in S26 cells (Supplementary Fig. **S1A**)  Supplementary Materials
Genes (13): ZNF580, ZNF582, ALDH16A1, SLC27A5, DKKL1, CEACAM19, CDC42EP5, SULT2B1, ZNF134, LILRB2, NAT14, KLK2, KDELR1

Column: 41419_2023_5985_MOESM1_ESM.pdf-808-CEACAM6
Caption: SEs in S18 cells and 819 distal active SEs in S26 cells (Supplementary Fig. **S1A**)  Supplementary Materials
Genes (11): CEACAM8, PSG6, PSG1, ZNF234, CEACAM6, RABAC1, ZNF580, GRIK5, GARIN5B, CNFN, LILRA5

Column: 41419_2023_5985_MOESM1_ESM.pdf-809-AP2S1
Caption: SEs in S18 cells and 819 distal active SEs in S26 cells (Supplementary Fig. **S1A**)  Supplementary Materials
Genes (12): ZNF225, SLC8A2, ODAD1, APOC4, ZNF428, ZNF221, ZNF234, SLC6A16, TEX101, LIG1, PLAUR, U2AF2

Column: 41419_2023_5985_MOESM1_ESM.pdf-810-CTD-2619J13_8
Caption: SEs in S18 cells and 819 distal active SEs in S26 cells (Supplementary Fig. **S1A**)  Supplementary Materials
Genes (12): DPRX, TMEM150B, MZF1, CEACAM19, LENG1, TARM1, JOSD2, ZNF580, ZNF134, GARIN5B, RELB, SHISA7

Column: 41419_2023_5985_MOESM1_ESM.pdf-812-ZNF83
Caption: SEs in S18 cells and 819 distal active SEs in S26 cells (Supplementary Fig. **S1A**)  Supplementary Materials
Genes (14): SIGLEC6, VSIG10L, KLK4, ZNF446, LILRB4, DPRX, SLC8A2, FCAR, LILRA1, MBOAT7, AP2S1, CACNG8, ODAD1, DACT3

Column: 41419_2023_5985_MOESM1_ESM.pdf-813-AC020922_1
Caption: SEs in S18 cells and 819 distal active SEs in S26 cells (Supplementary Fig. **S1A**)  Supplementary Materials
Genes (12): LIG1, LILRB2, ZNF446, ZNF175, SLC8A2, SLC27A5, BSPH1, PPP1R15A, MZF1, ODAD1, C5AR2, PLA2G4C

Column: 41419_2023_5985_MOESM1_ESM.pdf-826-HNRNPA1P3
Caption: SEs in S18 cells and 819 distal active SEs in S26 cells (Supplementary Fig. **S1A**)  Supplementary Materials
Genes (6): RBL1, MYBL2, ZSWIM3, NDRG3, TLDC2, GNAS

Column: 41419_2023_5985_MOESM1_ESM.pdf-841-UCKL1-AS1
Caption: SEs in S18 cells and 819 distal active SEs in S26 cells (Supplementary Fig. **S1A**)  Supplementary Materials
Genes (10): HRH3, SPO11, GNAS, OGFR, PPP1R3D, EDN3, CIMIP1, NKAIN4, PCK1, RAE1

Column: 41419_2023_5985_MOESM1_ESM.pdf-861-SYN3
Caption: SEs in S18 cells and 819 distal active SEs in S26 cells (Supplementary Fig. **S1A**)  Supplementary Materials
Genes (6): MCM5, PPARA, TAFA5, MB, CIMIP4, HMOX1

Column: 41419_2023_5985_MOESM1_ESM.pdf-862-DENND6B
Caption: SEs in S18 cells and 819 distal active SEs in S26 cells (Supplementary Fig. **S1A**)  Supplementary Materials
Genes (10): EIF3D, TTLL8, SIRAL2, DENND6B, PHF5A, SMDT1, ELFN2, MEI1, ATF4, ANKRD54

Column: 41419_2023_5985_MOESM1_ESM.pdf-864-C1QTNF6
Caption: SEs in S18 cells and 819 distal active SEs in S26 cells (Supplementary Fig. **S1A**)  Supplementary Materials
Genes (7): ELFN2, DENND6B, SCO2, TTLL8, ARFGAP3, ANKRD54, MIOX

Column: 41419_2023_5985_MOESM1_ESM.pdf-870-ATAD3C
Caption: SEs in S18 cells and 819 distal active SEs in S26 cells (Supplementary Fig. **S1A**)  Supplementary Materials
Genes (5): ATAD3C, FNDC10, CDK11B, CFAP74, CALML6

Column: 41419_2023_5985_MOESM1_ESM.pdf-872-PEX10
Caption: SEs in S18 cells and 819 distal active SEs in S26 cells (Supplementary Fig. **S1A**)  Supplementary Materials
Genes (8): ZMYM1, PLA2G2C, THAP3, CLCNKA, SELENBP1, PEX10, LRRN2, MMEL1

Column: 41419_2023_5985_MOESM1_ESM.pdf-874-RP11-118H4_1
Caption: SEs in S18 cells and 819 distal active SEs in S26 cells (Supplementary Fig. **S1A**)  Supplementary Materials
Genes (13): GJB4, ACOT7, DDI2, SPATA21, ILF2, WDR26, CLCN6, THAP3, NDC1, C1orf216, HES2, AKR1A1, MMACHC

Column: 41419_2023_5985_MOESM1_ESM.pdf-875-HES2
Caption: SEs in S18 cells and 819 distal active SEs in S26 cells (Supplementary Fig. **S1A**)  Supplementary Materials
Genes (12): SRP9, GPBP1L1, GMEB1, THAP3, SNX27, EFHD2, SMIM12, LRRN2, PLK3, TXLNA, FCER1G, HES2

Column: 41419_2023_5985_MOESM1_ESM.pdf-876-BTBD8
Caption: SEs in S18 cells and 819 distal active SEs in S26 cells (Supplementary Fig. **S1A**)  Supplementary Materials
Genes (9): NOL9, ARHGEF10L, HES2, CLCN6, ACOT7, FAM110D, KLHL21, KMO, S100A8

Column: 41419_2023_5985_MOESM1_ESM.pdf-890-PADI4
Caption: SEs in S18 cells and 819 distal active SEs in S26 cells (Supplementary Fig. **S1A**)  Supplementary Materials
Genes (7): ARHGEF10L, PADI4, PHACTR4, PLA2G5, PLA2G2F, B4GALT2, SMIM12

Column: 41419_2023_5985_MOESM1_ESM.pdf-892-RP5-1114G22_2
Caption: SEs in S18 cells and 819 distal active SEs in S26 cells (Supplementary Fig. **S1A**)  Supplementary Materials
Genes (9): WDR47, HP1BP3, ATP2B4, CDA, BROX, OBSCN, ALPL, MUL1, KIF17

Column: 41419_2023_5985_MOESM1_ESM.pdf-896-DNTTIP2
Caption: SEs in S18 cells and 819 distal active SEs in S26 cells (Supplementary Fig. **S1A**)  Supplementary Materials
Genes (10): WDR47, BROX, SH3BGRL3, TRIM45, ABCB10, UBXN11, VANGL1, FAM110D, RGS8, NUP133

Column: 41419_2023_5985_MOESM1_ESM.pdf-902-BMP8B
Caption: SEs in S18 cells and 819 distal active SEs in S26 cells (Supplementary Fig. **S1A**)  Supplementary Materials
Genes (11): CAP1, GLIS1, YRDC, TRIM11, MAGOH, ZNHIT6, WDR64, COA7, DNAI3, ITGA10, AGO1

Column: 41419_2023_5985_MOESM1_ESM.pdf-903-GAPDHP51
Caption: SEs in S18 cells and 819 distal active SEs in S26 cells (Supplementary Fig. **S1A**)  Supplementary Materials
Genes (11): YARS1, TMEM81, PEA15, MTF1, LY9, YRDC, DMRTB1, B4GALT2, DLGAP3, AKT3, S100A5

Column: 41419_2023_5985_MOESM1_ESM.pdf-904-MIR552
Caption: SEs in S18 cells and 819 distal active SEs in S26 cells (Supplementary Fig. **S1A**)  Supplementary Materials
Genes (7): DLGAP3, KIAA0319L, GJB4, ZMYM4, C1orf216, ZMYM1, SMIM12

Column: 41419_2023_5985_MOESM1_ESM.pdf-906-MTF1
Caption: SEs in S18 cells and 819 distal active SEs in S26 cells (Supplementary Fig. **S1A**)  Supplementary Materials
Genes (9): MTF1, GNG4, RRAGC, CTPS1, UTP11, CAP1, ZFP69B, BMP8B, NRDC

Column: 41419_2023_5985_MOESM1_ESM.pdf-933-ZNF496
Caption: SEs in S18 cells and 819 distal active SEs in S26 cells (Supplementary Fig. **S1A**)  Supplementary Materials
Genes (10): NBPF8, VTCN1, ATP1A1, REG4, TIMM17A, TRIM45, VANGL1, TRIM33, ENTREP3, BCAS2

Column: 41419_2023_5985_MOESM1_ESM.pdf-938-RP11-68I18_2
Caption: SEs in S18 cells and 819 distal active SEs in S26 cells (Supplementary Fig. **S1A**)  Supplementary Materials
Genes (6): RORC, OAZ3, PEA15, SNX27, TDRKH, SELENBP1

Column: 41419_2023_5985_MOESM1_ESM.pdf-942-RP11-397P13_6
Caption: SEs in S18 cells and 819 distal active SEs in S26 cells (Supplementary Fig. **S1A**)  Supplementary Materials
Genes (10): MROH9, SHE, OBSCN, NSL1, GATAD2B, TRIM46, LENEP, DCST1, EFNA4, AHCTF1

Column: 41419_2023_5985_MOESM1_ESM.pdf-944-KIAA0907
Caption: SEs in S18 cells and 819 distal active SEs in S26 cells (Supplementary Fig. **S1A**)  Supplementary Materials
Genes (12): GLMP, RGS16, ITLN2, TIMM17A, PRRC2C, UBQLN4, SELE, KHDC4, NUP133, GLRX2, NUF2, ATF6

Column: 41419_2023_5985_MOESM1_ESM.pdf-952-XCL1
Caption: SEs in S18 cells and 819 distal active SEs in S26 cells (Supplementary Fig. **S1A**)  Supplementary Materials
Genes (6): SLC19A2, MROH9, METTL18, SELE, NTMT2, ATP1B1

Column: 41419_2023_5985_MOESM1_ESM.pdf-990-SLC4A1AP
Caption: SEs in S18 cells and 819 distal active SEs in S26 cells (Supplementary Fig. **S1A**)  Supplementary Materials
Genes (11): EIF2AK2, KCNK3, HADHB, MERTK, PPM1B, SLC4A1AP, AGBL5, ATRAID, SH2D6, CIB4, DPY30

Column: 41419_2023_5985_MOESM1_ESM.pdf-995-AC017104_1
Caption: SEs in S18 cells and 819 distal active SEs in S26 cells (Supplementary Fig. **S1A**)  Supplementary Materials
Genes (9): GDF7, IFIH1, PPM1B, FOSL2, ACTR2, TMEM214, EIF2AK2, SDC1, MRPL33

Column: 41419_2023_5985_MOESM1_ESM.pdf-996-AC068490_2
Caption: SEs in S18 cells and 819 distal active SEs in S26 cells (Supplementary Fig. **S1A**)  Supplementary Materials
Genes (6): EFR3B, DNAJC27, NCOA1, CENPO, ITSN2, DNMT3A

Column: 41419_2023_5985_MOESM1_ESM.pdf-998-GAREML
Caption: SEs in S18 cells and 819 distal active SEs in S26 cells (Supplementary Fig. **S1A**)  Supplementary Materials
Genes (8): DRC1, CIB4, TMEM214, SOCS5, AGBL5, KCNK3, HADHB, CREG2

Column: 41419_2023_5985_MOESM1_ESM.pdf-999-AGBL5
Caption: SEs in S18 cells and 819 distal active SEs in S26 cells (Supplementary Fig. **S1A**)  Supplementary Materials
Genes (7): KRTCAP3, PPM1B, TRIM54, ATRAID, UBE2F, OST4, ZNF513

Column: 41419_2023_5985_MOESM1_ESM.pdf-1013-NFU1
Caption: SEs in S18 cells and 819 distal active SEs in S26 cells (Supplementary Fig. **S1A**)  Supplementary Materials
Genes (12): IL1RN, MXD1, NYAP2, PCYOX1, TPRKB, ANKRD53, DOK1, M1AP, NFU1, NDUFB3, BOLA3, WNT6

Column: 41419_2023_5985_MOESM1_ESM.pdf-1021-AC112715_2
Caption: SEs in S18 cells and 819 distal active SEs in S26 cells (Supplementary Fig. **S1A**)  Supplementary Materials
Genes (10): PROC, CCDC74A, IL1RN, PSD4, NIFK, KYNU, IL36RN, POTEE, SLC35F5, IL38

Column: 41419_2023_5985_MOESM1_ESM.pdf-1030-CYP27A1
Caption: SEs in S18 cells and 819 distal active SEs in S26 cells (Supplementary Fig. **S1A**)  Supplementary Materials
Genes (11): SLC23A3, IHH, PAX3, GAL3ST2, PTPRN, CYP27A1, IRS1, WNT6, NYAP2, ATG9A, SERPINE2

Column: 41419_2023_5985_MOESM1_ESM.pdf-1039-GOLGA4
Caption: SEs in S18 cells and 819 distal active SEs in S26 cells (Supplementary Fig. **S1A**)  Supplementary Materials
Genes (12): ZNF385D, TGM4, CAMP, CCR2, ZNF197, ACKR2, ALS2CL, ULK4, NCKIPSD, ZMYND10, PP2D1, GALNT15

Column: 41419_2023_5985_MOESM1_ESM.pdf-1043-XIRP1
Caption: SEs in S18 cells and 819 distal active SEs in S26 cells (Supplementary Fig. **S1A**)  Supplementary Materials
Genes (9): ULK4, HHATL, CTNNB1, ACKR2, SLC25A38, CCDC13, TRAK1, ZNF621, ZBTB47

Column: 41419_2023_5985_MOESM1_ESM.pdf-1044-RP11-70C1_3
Caption: SEs in S18 cells and 819 distal active SEs in S26 cells (Supplementary Fig. **S1A**)  Supplementary Materials
Genes (12): RAD54L2, IQCF2, ZMYND10, MRAS, C3orf62, BAP1, ITIH4, ABHD14A, NAALADL2, CCR2, WNT5A, ARIH2

Column: 41419_2023_5985_MOESM1_ESM.pdf-1045-C3orf14
Caption: SEs in S18 cells and 819 distal active SEs in S26 cells (Supplementary Fig. **S1A**)  Supplementary Materials
Genes (10): CCR3, CAMP, CCDC12, SETD2, NCKIPSD, CRIPTO, KIF9, ELP6, MYL3, PRSS50

Column: 41419_2023_5985_MOESM1_ESM.pdf-1053-RP11-500K19_1
Caption: SEs in S18 cells and 819 distal active SEs in S26 cells (Supplementary Fig. **S1A**)  Supplementary Materials
Genes (8): DNAJC13, H1-10, TXNRD3, TSC22D2, POLQ, IQCB1, NDUFB4, CEP63

Column: 41419_2023_5985_MOESM1_ESM.pdf-1059-MIR6825
Caption: SEs in S18 cells and 819 distal active SEs in S26 cells (Supplementary Fig. **S1A**)  Supplementary Materials
Genes (10): TRIM59, MFN1, GK5, PCYT1A, RASA2, PIK3CB, SHOX2, KNG1, H1-10, DZIP1L

Column: 41419_2023_5985_MOESM1_ESM.pdf-1062-RP11-463H24_1
Caption: SEs in S18 cells and 819 distal active SEs in S26 cells (Supplementary Fig. **S1A**)  Supplementary Materials
Genes (6): PRR23A, ATP1B3, ARMC8, PIK3CB, RASA2, DBR1

Column: 41419_2023_5985_MOESM1_ESM.pdf-1080-AC006445_7
Caption: SEs in S18 cells and 819 distal active SEs in S26 cells (Supplementary Fig. **S1A**)  Supplementary Materials
Genes (8): TRMT10A, QDPR, BST1, MED28, GBA3, NDNF, SLIT2, SEL1L3

Column: 41419_2023_5985_MOESM1_ESM.pdf-1106-AC005592_1
Caption: SEs in S18 cells and 819 distal active SEs in S26 cells (Supplementary Fig. **S1A**)  Supplementary Materials
Genes (11): IL3, PCDHA1, HIGD2A, SLC25A2, REEP2, NDST1, PCDHGC4, IGIP, PLAC8L1, PCDHGC3, PDGFRB

Column: 41419_2023_5985_MOESM1_ESM.pdf-1107-SLC22A5
Caption: SEs in S18 cells and 819 distal active SEs in S26 cells (Supplementary Fig. **S1A**)  Supplementary Materials
Genes (13): FBLL1, PCDHAC2, PDLIM7, TTC1, SAR1B, CDX1, NR3C1, PCDHGC4, CCDC69, UBE2D2, SLC22A5, CDC25C, PSD2

Column: 41419_2023_5985_MOESM1_ESM.pdf-1109-CANX
Caption: SEs in S18 cells and 819 distal active SEs in S26 cells (Supplementary Fig. **S1A**)  Supplementary Materials
Genes (17): BOD1, PSD2, ZNF300, SH3RF2, CPEB4, PCDHA10, STK10, ADRB2, HIGD2A, BTNL8, SPOCK1, TTC1, IL17B, PCDHGC4, GRPEL2, FBLL1, RACK1

Column: 41419_2023_5985_MOESM1_ESM.pdf-1111-FBXL21
Caption: SEs in S18 cells and 819 distal active SEs in S26 cells (Supplementary Fig. **S1A**)  Supplementary Materials
Genes (10): CCDC69, TBC1D9B, NME5, PCDHGC4, GRPEL2, GABRG2, BOD1, TGFBI, FAF2, PCDHGC3

Column: 41419_2023_5985_MOESM1_ESM.pdf-1113-PRR7-AS1
Caption: SEs in S18 cells and 819 distal active SEs in S26 cells (Supplementary Fig. **S1A**)  Supplementary Materials
Genes (9): PCDHAC1, NDST1, SLC25A2, BTNL8, SLC34A1, IRGM, SH3RF2, LCP2, PCDHB5

Column: 41419_2023_5985_MOESM1_ESM.pdf-1119-WRNIP1
Caption: SEs in S18 cells and 819 distal active SEs in S26 cells (Supplementary Fig. **S1A**)  Supplementary Materials
Genes (12): H2BC3, RPS10-NUDT3, MOG, STK38, OR12D1, H2BC15, DEK, OR2B3, ELOVL2, DEF6, MTCH1, CDKAL1

Column: 41419_2023_5985_MOESM1_ESM.pdf-1126-DHFRP2
Caption: SEs in S18 cells and 819 distal active SEs in S26 cells (Supplementary Fig. **S1A**)  Supplementary Materials
Genes (12): ABCC10, TBC1D22B, ZSCAN26, GSTA3, SLC17A4, MLIP, TREM1, HSPA1B, ATAT1, COL19A1, EEF1A1, GMNN

Column: 41419_2023_5985_MOESM1_ESM.pdf-1130-SLC17A4
Caption: SEs in S18 cells and 819 distal active SEs in S26 cells (Supplementary Fig. **S1A**)  Supplementary Materials
Genes (10): H4C5, H4C9, SLC17A4, GPANK1, H2BC3, H2BC15, H3C3, TMEM14A, CDC5L, MAPK13

Column: 41419_2023_5985_MOESM1_ESM.pdf-1137-MIR3934
Caption: SEs in S18 cells and 819 distal active SEs in S26 cells (Supplementary Fig. **S1A**)  Supplementary Materials
Genes (11): IP6K3, SNRPC, RPL10A, TFEB, ILRUN, ELOVL5, XPO5, DEF6, CGA, RPS10-NUDT3, FRS3

Column: 41419_2023_5985_MOESM1_ESM.pdf-1143-RP11-385F7_1
Caption: SEs in S18 cells and 819 distal active SEs in S26 cells (Supplementary Fig. **S1A**)  Supplementary Materials
Genes (8): PGK2, TFAP2B, ELOVL5, GSTA3, CCDC170, GSTA5, MLIP, GCM1

Column: 41419_2023_5985_MOESM1_ESM.pdf-1173-AC091654_7
Caption: SEs in S18 cells and 819 distal active SEs in S26 cells (Supplementary Fig. **S1A**)  Supplementary Materials
Genes (10): ABCF2, ACTL6B, GCC1, CYP3A43, NAT16, IFT22, BET1, DLX5, LRCH4, ZSCAN25

Column: 41419_2023_5985_MOESM1_ESM.pdf-1204-RP11-26J3_1
Caption: SEs in S18 cells and 819 distal active SEs in S26 cells (Supplementary Fig. **S1A**)  Supplementary Materials
Genes (8): CA3, FABP4, FABP12, PAG1, CA2, RALYL, ZFAND1, SNX16

Column: 41419_2023_5985_MOESM1_ESM.pdf-1220-GPIHBP1
Caption: SEs in S18 cells and 819 distal active SEs in S26 cells (Supplementary Fig. **S1A**)  Supplementary Materials
Genes (11): NDRG1, SLA, ZC3H3, KCNK9, WASHC5, GSDMD, ZNF572, LYPD2, EFR3A, GPIHBP1, ST3GAL1

Column: 41419_2023_5985_MOESM1_ESM.pdf-1240-DDX10P2
Caption: SEs in S18 cells and 819 distal active SEs in S26 cells (Supplementary Fig. **S1A**)  Supplementary Materials
Genes (10): TMEFF1, TEX10, GOLM1, DIRAS2, CORO2A, RAB14, GKAP1, RMI1, C9orf153, NAA35

Column: 41419_2023_5985_MOESM1_ESM.pdf-1247-RP11-546O6_4
Caption: SEs in S18 cells and 819 distal active SEs in S26 cells (Supplementary Fig. **S1A**)  Supplementary Materials
Genes (6): ANP32B, MSANTD3-TMEFF1, TGFBR1, CORO2A, COL15A1, FOXE1

Column: 41419_2023_5985_MOESM1_ESM.pdf-1254-PNPLA7
Caption: SEs in S18 cells and 819 distal active SEs in S26 cells (Supplementary Fig. **S1A**)  Supplementary Materials
Genes (12): SURF1, RPL35, LRRC26, TUBB4B, GTF3C5, LCN9, WDR38, PLPP7, ZMYND19, PIERCE1, MYMK, NSMF

Column: 41419_2023_5985_MOESM1_ESM.pdf-1257-RPL12
Caption: SEs in S18 cells and 819 distal active SEs in S26 cells (Supplementary Fig. **S1A**)  Supplementary Materials
Genes (10): RAPGEF1, DNM1, ANGPTL2, PIERCE1, INPP5E, PKN3, GPR107, FNBP1, RALGDS, PNPLA7

Column: 41419_2023_5985_MOESM1_ESM.pdf-1284-CRACR2B
Caption: SEs in S18 cells and 819 distal active SEs in S26 cells (Supplementary Fig. **S1A**)  Supplementary Materials
Genes (8): CTSD, BATF2, BTBD10, TRPM5, CRACR2B, CHID1, C11orf21, AP2A2

Column: 41419_2023_5985_MOESM1_ESM.pdf-1287-ART5
Caption: SEs in S18 cells and 819 distal active SEs in S26 cells (Supplementary Fig. **S1A**)  Supplementary Materials
Genes (8): RRM1, OR52I1, OR52M1, MMP26, OR51E1, STIM1, SSU72L5, ART5

Column: 41419_2023_5985_MOESM1_ESM.pdf-1289-CALCA
Caption: SEs in S18 cells and 819 distal active SEs in S26 cells (Supplementary Fig. **S1A**)  Supplementary Materials
Genes (8): TAF10, RAB1B, MRPL17, OR2D2, RRP8, HPX, OR2AG1, LDHA

Column: 41419_2023_5985_MOESM1_ESM.pdf-1292-AC116533_4
Caption: SEs in S18 cells and 819 distal active SEs in S26 cells (Supplementary Fig. **S1A**)  Supplementary Materials
Genes (10): GNG3, MPZL2, PSMA1, CRYAB, BTBD10, APLNR, ZP1, CALCA, CYP2R1, TEAD1

Column: 41419_2023_5985_MOESM1_ESM.pdf-1303-RNU4-86P
Caption: SEs in S18 cells and 819 distal active SEs in S26 cells (Supplementary Fig. **S1A**)  Supplementary Materials
Genes (9): RAB1B, RIN1, CD248, GPR83, KRTAP5-11, MUS81, CATSPER1, FGF3, BKGD

Column: 41419_2023_5985_MOESM1_ESM.pdf-1304-MRPL11
Caption: SEs in S18 cells and 819 distal active SEs in S26 cells (Supplementary Fig. **S1A**)  Supplementary Materials
Genes (10): PITPNM1, ZDHHC24, ARAP1, NHERF4, POLD4, CD3G, ANAPC15, MMP3, B3GNT6, RBM4B

Column: 41419_2023_5985_MOESM1_ESM.pdf-1316-RP11-627K11_6
Caption: SEs in S18 cells and 819 distal active SEs in S26 cells (Supplementary Fig. **S1A**)  Supplementary Materials
Genes (8): FGF6, VWF, GABARAPL1, CRACR2A, CD4, DCP1B, RHNO1, CLEC4A

Column: 41419_2023_5985_MOESM1_ESM.pdf-1318-IFFO1
Caption: SEs in S18 cells and 819 distal active SEs in S26 cells (Supplementary Fig. **S1A**)  Supplementary Materials
Genes (8): CLEC4C, IFFO1, TPI1, PTMS, C1S, C1R, FOXJ2, CD4

Column: 41419_2023_5985_MOESM1_ESM.pdf-1319-FOXJ2
Caption: SEs in S18 cells and 819 distal active SEs in S26 cells (Supplementary Fig. **S1A**)  Supplementary Materials
Genes (11): OLR1, AICDA, CLEC4A, GABARAPL1, CLEC2A, SLC4A8, SSPN, PTPRO, CLEC1A, PPFIBP1, DDX47

Column: 41419_2023_5985_MOESM1_ESM.pdf-1341-RP13-977J11_6
Caption: SEs in S18 cells and 819 distal active SEs in S26 cells (Supplementary Fig. **S1A**)  Supplementary Materials
Genes (6): MYO1A, NACA, HSD17B6, MYL6B, STAT2, CS

Column: 41419_2023_5985_MOESM1_ESM.pdf-1342-MYO1A
Caption: SEs in S18 cells and 819 distal active SEs in S26 cells (Supplementary Fig. **S1A**)  Supplementary Materials
Genes (9): COXFA4L2, ATP23, LRIG3, STAC3, TSFM, INHBE, PIP4K2C, R3HDM2, DDIT3

Column: 41419_2023_5985_MOESM1_ESM.pdf-1353-RP11-755O11_2
Caption: SEs in S18 cells and 819 distal active SEs in S26 cells (Supplementary Fig. **S1A**)  Supplementary Materials
Genes (8): OAS1, NT5DC3, KCTD10, PRDM4, NUP37, IGF1, GNPTAB, MYO1H

Column: 41419_2023_5985_MOESM1_ESM.pdf-1357-SART3
Caption: SEs in S18 cells and 819 distal active SEs in S26 cells (Supplementary Fig. **S1A**)  Supplementary Materials
Genes (6): KCTD10, UNG, MED13L, MYO1H, SART3, CORO1C

Column: 41419_2023_5985_MOESM1_ESM.pdf-1361-RP11-64B16_3
Caption: SEs in S18 cells and 819 distal active SEs in S26 cells (Supplementary Fig. **S1A**)  Supplementary Materials
Genes (8): C12orf43, OAS1, DHX37, OAS2, DTX1, RBM19, PLBD2, RASAL1

Column: 41419_2023_5985_MOESM1_ESM.pdf-1391-PSMB5
Caption: SEs in S18 cells and 819 distal active SEs in S26 cells (Supplementary Fig. **S1A**)  Supplementary Materials
Genes (8): CTSG, ADCY4, ACIN1, TGM1, PSME1, RNF212B, RNF31, TM9SF1
